Gene lists read by software from the paper's tables and supplementary files (Rummagene). Names were converted to human gene symbols, whatever the organism studied; row order is not kept.

Genes (18): ACTA2, AGPAT2, CALD1, CAST, EHMT1, FKBP8, GNB2, GPATCH8, IL17RA, MRPL38, MTDH, MYH11, NES, REEP3, RRAGC, SGCA, TCEA2, USF2
Column: MICC-29-e12790.nxml--Gene_name
Caption: of 675 and 666 (out of 810) up‐ and down‐regulated, respectively, in arterioles (Figure **2**)  Top 10 exclusive DEGs down‐ an up‐ regulated in dissected cardiomyocytes and arteriolesABCD2ICA1LSTRIT1SLC25A40HSD11B1ASB5TTC30ASIX4RNF181TMEM177TRIM36MUSTN1TOB1‐AS1ZNF227AVPI1C12orf66IGSF1TMSB4XZNF79CHURC1‐FNTB

Genes (18): ABCD2, ASB5, AVPI1, HSD11B1, ICA1L, IFT70A, IGSF1, KICS2, MUSTN1, RNF181, SIX4, SLC25A40, STRIT1, TMEM177, TMSB4X, TRIM36, ZNF227, ZNF79
Column: MICC-29-e12790.nxml--Gene_name_1

Paper: PMC9787970
